Source: Rummagene, which extracts columns of genes from supplementary tables. Genes are given as human symbols even where the study used another organism, and not in the table's order.

Genes (21): CCND1, CPD, EGFR, ADAM9, FGFR1, PRDM14, MYC, ZNF703, IKBKB, BIRC5, TOP2A, PPM1D, ESR1, ERBB2, MED1, MAPT, CDC6, AURKA, CCNE1, CDH1, MTDH
Column: jcav06p0270.nxml--GENE; jcav06p0270.nxml--Genes
Caption: in tumors from patients with non-small cell lung cancer, we performed MLPA analysis in 8**2**  CNV analysis of the 22 genes in NSCLC tumor tissueESR1EGFRZNF703FGFR1ADAM9IKBKBPRDM14MTDHMYCCCND1C11ORF30CDH1CPDMED1ERBB2CDC6TOP2AMAPTPPM1DBIRC5CCNE1AURKA

Paper: PMC4317763
